Paper: PMC12756459
Source: Rummagene, which extracts columns of genes from supplementary tables. Genes are given as human symbols even where the study used another organism, and not in the table's order.

Column: fmed-12-1679484.nxml-Table_1-Gene
Genes (20): FRG1, SLC35G4, MLLT1, BRD9, ZNF257, PLB1, ZNF655, CTBP2, HRNR, TACC2, TESPA1, MUC6, CLEC18C, OR2T33, TMEM132E, DHX58, OR8B3, ANKRD36C, LRCH4, CTAGE4

Column: Table_1.xlsx-Data-Gene_refGene
Genes (493): COASY, PRKD1, NCLN, LONRF2, HOXC6, ADCY3, CCDC85A, APCDD1, RASGRF2, SARNP, PRSS3, FAM124A, MARCHF9, KLB, CCDC184, COL5A3, SLC22A1, ADGRL1, NMS, SNAPC2, ANGPTL4, NAPG, COLGALT1, PALM, ADCYAP1, NAGS, KRT28, NUP205, CIP2A, FAM114A1, PROSER1, TMBIM4, SLC9C1, DOP1B, KRT73, OR2T3, ANTXR1, OR2T33, PRKD3, LIPG, NCKAP5, EFR3B, PKN1, CYP3A7-CYP3A51P, SIAH3, ZAN, MYO7B, GIGYF1, EPSTI1, CNRIP1, AFF3, LHX1, TMEM70, AZU1, ZNF789, GCKR, SLC25A30, MLX, SETBP1, MEP1B, CTBP2, EML4, ZNF724, CPAMD8, MGAT4A, ZNF729, ZNF257, HAP1, MUC12, CELA1, ZC3H6, TEKTL1, PRAG1, MBD2, ELF1, SNX17, DLC1, PRKN, FLOT2, ATP6V0E2, ZDHHC11, DOCK4, MYLK4, TTC3, HNF4G, DCC, NCOA1, MED16, RNF17, ZSCAN25, CRHBP, DNAJB1, PNPLA6, BAG3, TMEM131, GNG7, STRC, ACER1, WASHC1, STON1, SLC35F5, CNGA3, HYAL4, UNC45B, PAPOLG, PKDCC, C12orf71, VDR, ZNF714, CPSF4, GOSR1, SLC11A2, FRG1, UROS, ATP6V1B2, KRT27, AGGF1, FBXO5, GTF2H5, PDE3A, DUS3L, SYT10, REG1B, RETREG3, ANO8, TNFRSF11A, OR10H5, GIMAP7, HEATR5B, GALNT1, TCF4, GRB7, TYK2, SERPINB5, GPR179, WDR41, LHPP, ALPI, KDM3A, ALG10, FANK1, CTDP1, KAT2A, AKAP6, DLGAP1, PDE8B, PLEKHH2, KPNA7, KRT19, IQCN, TLE6, ZNF862, SLFN11, KIF25, APOB, ABCA7, GOLT1B, FHL2, SLC18A1, TMEM259, ZNF91, LYZL6, TUBG1, DNMT1, CHRND, SPAST, MUC3A, NRXN1, ANKRD36B, KCNG2, BRD9, HDAC7, SBSPON, H1-7, NUTM2D, POLR2D, STARD13, SDHA, OR7C1, MPV17, CNOT4, ASXL3, MTMR7, OCEL1, ATAD5, EXOC6B, NHLRC3, CNP, SHD, IFT172, HAUS8, ST7, TUBG2, NAGK, MAN2B1, NWD1, PAIP2B, SMAD7, TBC1D30, FBXO24, NYAP2, ZNF655, ONECUT2, CCNB1, ZNF440, RAPGEF3, SOD2, MPHOSPH10, SLC48A1, LRRK2, VPS4B, CPD, RBM28, PLIN4, ASB8, TMPRSS12, CLEC18A, ANXA3, DLL1, ARHGAP23, MMP21, SPMAP1, SPRED2, AFTPH, ZNF554, COG5, ZBTB7C, KCNA6, ANKRD36C, KANSL1, CYP4F2, MCMBP, EZH1, FNDC4, TIMELESS, ASIC1, RESF1, SLC9A4, TRPM8, CDK7, CIDEA, RASGRP3, PDCL3, SCAF11, PPM1H, LMAN1, MPV17L2, MOSPD3, ACTR1B, HEXIM1, CAMKMT, COL2A1, HDGFL2, EFTUD2, PTHLH, LIMS2, TESPA1, AKAP12, ACTL6B, ANKRD36, USHBP1, EHD3, GIPC3, CYP3A4, GPD1, ACACA, TTLL11, WDR18, FBN3, MUC16, SSBP4, CAMSAP3, DNAAF19, OR7A17, WDR33, FIGNL2, TFR2, ZNF397, GPR148, LRCH4, MYH15, SLFN13, ADGRE2, POT1, KXD1, LAMA1, C19orf67, OR10H2, MTRF1L, MLLT1, CACNA1A, CAD, PPP1R21, EVA1A, MYH16, GIPC1, KPNA3, SLC25A39, KRTCAP3, ZFR2, FAIM2, CYP3A5, PIP5K1C, NCOA2, STARD6, SYNE1, ZAP70, MCEE, GSDMA, KRT12, GTF3C2, SIGLEC15, DCAF6, ANTXR2, BIN1, MEIS2, GPR17, MUC4, KRT17, CLEC18C, RBFA, CYP4F12, MTIF2, C19orf53, REP15, RNF112, RETNLB, GPR37, CYP4F11, LRRC4, POLI, RGS17, TINCR, PCDH9, AGAP2, TRIM54, VAV1, SULT6B1, MORC1, SLC5A6, DHX32, ARHGAP45, POLR2J3, PDE4C, UBE3C, ACAT2, FDX2, NACC1, RASSF3, PLCXD2, GALM, TSPYL6, MKRN1, BCDIN3D, ZNF682, TEFM, FREM2, MYO9B, DYSF, HOXC11, PRDX3, CCL2, GRK5, TACC2, ESPL1, PDE4A, CTAGE4, SEC23IP, EIF4B, DYNC2I1, IMPA2, LRPPRC, TMEM209, IKZF3, KRT15, CEBPZ, OR8B3, ARHGEF33, ASIC2, PIGN, KRT38, TIMM44, TMEM132E, PRR22, EBI3, EPG5, PHLPP1, OR10H1, PLB1, C10orf90, NRBP1, ICAM3, KGD4, ASF1B, WTAP, ZNF676, MARCHF2, SAP130, MYO19, RGPD4, PCDH8, THBS2, BUB3, CHST15, BICD1, OR10H3, R3HDM4, RAB3A, PRKCE, ZNF800, SLC22A2, CRISPLD1, SOCS6, SERPINB11, MUC6, TMIGD2, ANKRD30B, KDSR, MYOM1, CD8B, DSEL, DHX58, CLHC1, BABAM1, TMEM161B, MYO5B, IL36B, GRIN3B, ISYNA1, DSG2, CHMP1B, KRAS, SLC4A8, ZNF491, FMNL1, TRAPPC8, STAU2, SYDE1, ELAVL1, PSMC3IP, SMURF1, CCT4, WDR11, ANKRD24, POC5, ELL, TOGARAM2, EIF2B4, MORC3, TMBIM6, HSD17B1, RMDN2, PIEZO2, TRPC4, GUCA1C, FUT5, SLC25A23, TNFRSF19, SLC35G4, CNTNAP1, ANKLE1, ATP8B3, PHLDB2, ZNF638, PFKM, AHCYL2, KRT13, EPB41L5, C3, NMT1, ITPR2, KCNB2, PRSS57, USP34, MUC19, HRNR, EMILIN2, NEUROD4, GALNT14, ASAH1, ZBED8L, CMYA5, MRPL18, LPA, PTPN4, TAF6, SPACA3, MVB12A, ATP6V1B1, HK2, PCED1B, MAP2K7, CD8A
